Paper: PMC5362488
Source: Rummagene, which extracts columns of genes from supplementary tables. Genes are given as human symbols even where the study used another organism, and not in the table's order.

Column: oncotarget-08-15307.nxml--Gene
Caption: Comparative analysis of the cell lines at this time point indicated that the AMPK, IL-**3**  Biomarkers and therapeutic targets for Androgen SensitivityDrug Target MoleculeTOP2APARP1CATTXNABCC1
Genes (97): RPS12 RAB5C PRKCSH MRPS6 ELOC HNRNPR DRAP1 WDR1 ADI1 MARS2 TPP2 PPFIA2 ALDOA KLC1 COPS6 COG3 ALDH18A1 SRSF2 PUM1 ARPC3 RPL21 GSTZ1 ACTN4 ACTR3 NUP85 RPLP1 SCO2 SNRNP70 AGRN RPS7 SNRPF TKFC PSMD13 WDR82 NONO SUGT1 PSMD14 ATP5F1E NDUFA5 MRPL46 STX3 ATP6V1F TUBA4A CD59 TBCA ADRM1 MIF KPNA4 PIGT SLC25A22 KNTC1 MFN2 UTP6 PSIP1 PMPCB RPL13 PLOD1 RALY SND1 CTBP1 NOL10 NAP1L1 TBCE CBR4 NDRG1 UBA6 ESYT1 GTF2I STEAP1 KGD4 GSTK1 RECQL GUK1 PIGS PDSS2 SCP2 SPINT2 POFUT1 GAPDH SERF2 SCO1 MB PCMT1 NRP1 DCTN1 MYDGF EIF3D EIF3B PURA CDKN2AIP SLC25A3 PAK2 PRKAR2A BRD4 ACAT2 DNMT1 HMGN1

Column: oncotarget-08-15307.nxml--Cell_Line
Caption: Comparative analysis of the cell lines at this time point indicated that the AMPK, IL-**3**  Biomarkers and therapeutic targets for Androgen SensitivityDrug Target MoleculeTOP2APARP1CATTXNABCC1
Genes (21): CALR PFKL HLTF PPAT STAT3 GNAS AK4 GNA11 CRKL PPM1G PRKD1 ACACA DNAJB1 CHP1 PPP2R2A GYS1 PRKCD PPP3CA RACK1 PFKP IL3

Column: oncotarget-08-15307.nxml--Average_Fold_Change_Across_All_Samples
Caption: Comparative analysis of the cell lines at this time point indicated that the AMPK, IL-**3**  Biomarkers and therapeutic targets for Androgen SensitivityDrug Target MoleculeTOP2APARP1CATTXNABCC1
Genes (5): TXN ABCC1 CAT TOP2A PARP1
